Paper: PMC12235688
Source: Rummagene, which extracts columns of genes from supplementary tables. Genes are given as human symbols even where the study used another organism, and not in the table's order.

Column: pr5c00026_si_002.xlsx-940_PROTEINS-Unnamed_1; pr5c00026_si_003.xlsx-940_PROTEINS-Unnamed_1
Genes (854): COL4A1, RPL8, FUS, MSN, CTNND1, EFHD2, EPS15L1, PACSIN2, TUBB4B, RBPMS, SCYL2, MYCBP, PDCD6, TINAGL1, COL4A3, MTA3, KRT1, ERP44, SET, ECM1, HCFC1, TPM4, EEF1A2, RPS13, CCT5, ZC3HAV1, BMP2K, SCYL1, CILP, AP1B1, CCT7, ANXA5, DNM1L, UBR4, MYH14, RILPL1, WDR26, FARS2, NONO, SEC24C, COL28A1, RPH3AL, TUBB2B, APOH, ZMIZ1, SORBS1, RPS11, CTTN, DBR1, SEPTIN11, NRG2, AFDN, FBLN1, NID2, RABL6, MPZ, ARFGAP3, RTCA, HNRNPM, ACTR3, HSPA8, DHX38, PTBP3, MPRIP, TIMM10B, FMNL3, RAPH1, RPS4X, MPC2, RANBP2, SPTAN1, SDCBP, HABP4, COL14A1, COL5A2, FDX1, APOA1, HNRNPR, KRT6A, PZP, RAB10, CISD1, IGFBP7, NECAP2, AGRN, COL3A1, COL6A2, SEPTIN9, HSD11B2, CMTR1, FASN, QTRT2, MYO1C, PYGL, COASY, RPS6KB1, EMILIN2, PRDX1, HRG, KDM3B, LOX, A1BG, SUN1, UBE2M, DCN, TAGLN2, SPTA1, SNTB1, COX6B1, COX5A, CSNK1E, SEPTIN8, CAVIN1, PDLIM1, COL1A1, SNX9, AP3B1, INHBE, ASPH, PLIN4, PNMT, PDLIM7, NUBP1, BAG3, EMILIN1, ABI3BP, PPP1R8, ACTA2, TGM2, CCT2, POLDIP3, DPM1, ALDH18A1, ITIH4, POSTN, RPL30, AP2M1, HBB, MYH1, TCP1, HMCN2, TGFBI, TRIM25, TPM3, APOOL, CTBP1, EIF5A2, CNN2, CBR4, KIF26A, GLRX5, UACA, ST13, RPL9, CDKN2AIP, GHITM, RAD50, ALDH6A1, CDIPT, TJP1, DES, HSPB6, EHD3, HNRNPD, COL12A1, STXBP2, CSNK1A1, SMG6, FKBP3, STAT6, CNP, SFXN1, EEF2, SNX17, PBX1, ARNT, RC3H1, EEF1A1, TUBA1A, MFAP2, OPA1, LAMA4, BRD4, TLN1, POLR2B, CNPY2, HTT, FEN1, SRPX, SELENBP1, SEPTIN7, SNRPE, RIPK1, SNRPC, APOB, CTBP2, HADHA, HSPA12B, ACOT9, CSRP1, MISP, PENK, BCKDHA, PTGES2, VDAC2, PDLIM4, FPGT, LAD1, CDH2, THBS1, PHB2, GIT2, ANXA7, ADD1, DST, PCBP2, DPYSL2, OLFM4, PDXDC1, QSOX1, TNXB, LRPAP1, NDUFAF4, NCK2, ADCK5, PYGB, RPL27A, PEF1, DNAJC8, SNRPD1, TECR, PURA, GPX7, SORBS2, GPX3, CALD1, SRI, AP1G1, PRKAB1, FREM2, SH3GLB2, GLG1, PABPC4, HNRNPF, S100A10, NFS1, COL6A1, HNRNPC, LAMB1, TUFM, DCXR, RPL4, CNN3, TIMM50, SCOC, KYAT3, TRIP6, DNAJA1, ARCN1, SORBS3, TUBGCP2, SPTB, PUF60, TAGLN3, TFG, FBN2, DNAJA2, MAPKAPK2, SLC25A10, TUT7, LNPK, CASKIN2, KRT19, MYH2, RPL7, RTCB, SEC13, RPL3, WDFY1, COL24A1, WRNIP1, DDX6, KIF5B, TMEM43, RETN, DYNC1H1, GTF2I, LUM, TOP2B, MYH7, APOA4, SCN2A, TNC, LGALS1, ASPN, CHCHD2, HMGB1, COPG1, CYP11A1, CCL16, PALLD, KHDRBS1, ARPIN, RTN4IP1, CORO1B, TRIM56, ALYREF, CD2AP, CCT3, ENAH, ADAMTSL1, SERPINC1, PRELP, AHCYL1, MATR3, ACTB, G6PD, TOLLIP, TWF2, CTNNB1, RPL6, MB21D2, H2AZ1, SLC4A1, NDUFB10, COPZ2, VPS35, NADK2, CFH, TPPP3, PLAC9, AGFG2, FCN2, FXR1, LMNB1, HNRNPH3, CHGA, OGFR, SFPQ, ADO, C3, FARSA, CDC37, SMARCD1, KRT7, DKK3, COPA, PDCD6IP, SUPT5H, RPS9, CLU, EFEMP2, UBQLN2, COL5A1, GOT2, RPS6KA3, REEP2, SERPINF2, NUDC, HNRNPUL1, YWHAE, GSN, GBP1, NAP1L1, VCAN, G3BP2, PRDX4, SEC23B, FYCO1, RBM14, COL4A5, RPS2, AHNAK2, FHL1, MCCC1, MX2, EHD2, COL8A1, STT3B, BCAP31, EIF5B, AP3M1, VPS4B, PDLIM3, SMC3, AKAP12, DDX5, NNT, LTBP2, COL5A3, DPYSL3, ITIH2, MYH8, TCIRG1, NR2F2, LTBP1, CNOT9, GSK3A, NID1, PDLIM2, COL16A1, DCLK1, ARFIP1, LONP1, EWSR1, ADH1C, ANXA11, EHD1, DBNL, PSMD9, AAK1, AHSA1, RPL19, COL1A2, ERCC4, SRSF3, TH, ARHGEF7, CAPZB, EPB41L2, ALKBH5, PCBP1, H1-10, ASPSCR1, SEC22B, NSG1, TGFB1I1, DCP1A, AS3MT, OGN, COL6A3, HOOK3, OAS1, PAPSS1, ATP5MG, VPS45, UBAP2L, ABCF3, AHNAK, AKT2, COX7A1, FGA, SERPIND1, LGALS9, CRKL, FHL2, AJM1, TXLNA, AP2B1, DAB2, PRPH, SNX1, SNX27, PSMC1, NDUFA9, PSMC5, RAB11FIP5, STAM, GSR, BCAT2, ILK, EZR, FMOD, CTNNA1, DHX15, ANGPTL6, DPT, CAPZA2, PUS3, SLC25A13, RBM15, SERPINH1, GCN1, SAR1B, ACO2, SAMM50, TUBGCP3, SLC25A11, RPL5, CCDC6, AEBP1, PLIN1, ZC3H14, NUDT21, HSPD1, H3-3A, KHSRP, LMNA, HDLBP, ANKRD28, HNRNPU, FMR1, RPS8, SEPTIN6, SEC24D, SNX3, PAK2, C1QL1, ANXA1, FES, PLOD1, FAM120A, CC2D1A, HDAC6, HSPG2, ARL8B, PI4KA, PCIF1, ARPC2, ATRX, MCC, USP9X, VWA8, SYNPO2, LOXL1, PXN, KLC1, MLYCD, SNW1, CCT4, ARF6, ATP10A, FBLN5, MATN2, ECHS1, CLTC, AP3D1, EIF4B, KRT8, DHRS4, PICALM, ATP5F1C, GSTZ1, TUBA4A, SUCLA2, TF, CNOT1, HSPE1, PRKD1, FUBP1, LAMA2, ISG15, COPB1, COL6A5, ELN, LASP1, OAS2, SCG2, CLPX, SIN3A, PC, NACA, STAT1, DYNC2H1, COL21A1, OLA1, C5, SH3GL1, PDLIM5, CCND3, KRT10, NSFL1C, IDH3G, DHX9, ELOB, TAGLN, PRXL2A, PLEC, DNM3, ERH, NDUFB9, GCDH, HNRNPH2, MDH2, PNPLA8, MT-CO2, SERPING1, HSP90AB1, KRT18, SNRPB, PLCG1, RPS3, MYLK, TBC1D4, ABCB1, ATP6V1D, ALOX15, ACTR2, MTFR1L, DAZAP1, COL4A6, FAM180B, C1QBP, FN1, LTBP4, CNN1, RPN1, DRAP1, SLC25A12, SEC23A, SUGT1, PDCD5, IQGAP1, LGALS3, APPL1, ACLY, PI15, PHF14, RBM44, CCNK, DECR1, CPT1A, OLFML1, UBXN6, LPP, COL2A1, STAT5B, FECH, HNRNPDL, ASCC3, UPF1, ITIH3, HNRNPUL2, FBL, APOE, C4A, ZYX, F13B, ABLIM1, THSD4, VDAC1, GTPBP1, NPNT, FGB, ACSF2, LETM1, AKR1C8, PTX3, DDOST, MTHFD1, AP2A1, NUCLEOLIN, FDXR, DNAJB1, H1-2, GIGYF2, NCOA5, PDIA6, ARAP3, KIF5C, ECHDC3, GFPT1, TIAL1, CMAS, CHGB, MSH5, PLG, MTCH2, FRAS1, UQCRC1, DDX17, SOAT1, COL4A2, VCL, C4BPA, RBMX, ACTC1, EIF4H, DNM2, FBLN2, SYNCRIP, EMILIN3, EFEMP1, SYN2, PPFIBP2, COL18A1, SND1, DARS1, NFKB1, EIF4G1, ACTN4, RDH11, APEX1, ERGIC1, HNRNPA1, HK1, EEA1, CYP1B1, CD55, SEPTIN10, LRRC59, MAP2K1, ITIH1, RPL18, IQGAP2, COL15A1, IDH3B, MYH11, STAT3, RDH12, SNRPD3, ANP32A, FGG, SLC25A3, NPM1, GYS1, FNDC1, PSPC1, CLINT1, S100A12, EGFL7, ALB, SNX18, RPL38, RPL7A, DDX3X, TOM1L2, BGN, IDH2, TANC1, MFAP5, SNTB2, PAQR5, NUMA1, ENPEP, SEC24B, RPL24, PAPSS2, CD47, MTUS1, EIF4A1, F2, CGN, COL6A6, USP7, F13A1, SPR, ZNF207, ACTN1, SEC23IP, MYH4, RAVER1, MAPRE3, CEP290, PEA15, FBN1, RTF1, ATP2A2, SGPL1, LAMB2, MCRIP2, FLNA, HNRNPK, VPS33B, MIF, MFAP4, XRN2, RAB3GAP2, SYNPO, UTRN, GATD3, STAM2, SNRNP40, COBLL1, RUFY1, EIF4E2, NEFL, CTSB, ECH1, TMEM33, A2M, HADHB, VBP1, SAMHD1, LAMC1, LTBP3, PTPN6, HSD17B10, WDR45B, ETFA, ANK1, SLC25A4, RPS16, ATXN2L, SERHL2, COL4A4, HSPA9, COL11A1, G3BP1, LPL, CNMD, PABPC1, SEC31A, IGFBP6, NUDT5, LAMA5, HNRNPH1, TNS1, ELAVL1, ATP5F1B, THEMIS2, ZBP1, OTUB1, U2AF2, INPP4A, MAPRE1, SURF4, SPTBN1, SEC24A, PKM, EIF4G2, SMARCC1, EML4, RAN, AOX1, SEPTIN2, WAS, PTPN11, CDC42, HNRNPA2B1, STAT5A, AIFM1, SRP54, AGAP3, MORF4L2, ISOC2, TUBA1B, CSRP2, NSF, CCT8, HSPA1B, STOM, HMGCL, PYCR3, TBL2, VPS26A, UQCR10, VIM, VTN, RPN2, EPB42, BCL2L13, MYH9, PPP1CA, PAFAH1B2, PRDX2, KRT33A, AKTIP, PTK2, RPL21, OLFML3, EPB41L1, TBC1D5, HNRNPA3
